Paper: PMC9739079
Gene lists read by software from the paper's tables and supplementary files (Rummagene). Names were converted to human gene symbols, whatever the organism studied; row order is not kept.

Column: cancers-14-05751.nxml--Target
Caption: (CD162), PD1 (CD279), and TIM3 (CD366). Zombie-NIR was used for live-dead discrimination (all BioLegend) (**Table A2**)  List of antibodies used in this studyflow cytometryCD1cCD3CD4CD8aCD11bCD14CD15CD16CD25CD45CD45-ROCD55CD56CD62LCD69CD97CD137CD152CD162CD163CD169CD204CD273CD276CD278CD279CD357CD366HLA-ABCHLA-DRtissue stainingCD68
Genes (21): ICOS, CD14, PDCD1, TNFRSF9, CD4, CD55, CD276, CD69, PTPRC, PDCD1LG2, HAVCR2, CD163, SELPLG, SELL, CTLA4, SIGLEC1, NCAM1, FUT4, TNFRSF18, CD68, MSR1
